Gene lists read by software from the paper's tables and supplementary files (Rummagene). Names were converted to human gene symbols, whatever the organism studied; row order is not kept.

Genes (5): NOM1, GPRIN1, HCN2, UCKL1, PLPPR3
Column: mmc2.pdf-0-PCDHGA1

Genes (18): GNAS, PEG10, MRPL28, PLPPR3, IGF2R, SNRPN, RNF207, GPRIN1, SLC23A1, ID1, INPP5F, RYR1, HCN2, PCDHGA1, NOM1, UCKL1, YDJC, IRX2
Column: mmc5.docx-2-Gene

Paper: PMC13669601
